Paper: PMC12042678
Gene lists read by software from the paper's tables and supplementary files (Rummagene). Names were converted to human gene symbols, whatever the organism studied; row order is not kept.

Column: bb-2024-10111.nxml-Table_2-Unnamed_1
Genes (14): CRYZL1 WNK3 PCSK9 TF VAV1 CDNF CAMK2B SHC1 SERPINC1 CXCL12 FYN LRP1B LTA4H CCL25

Column: bb-2024-10111.nxml-Table_3-Gene_name
Genes (21): PDPK1 CAMK2A LYN CAMK2B CAMK2D PLA2G7 STAT3 SRC PCSK9 MMP3 AKT2 HSPD1 BAD GRK2 PRKCA CXCL12 CASP3 MAP3K7 APOB APOE VAV1

Column: bb-2024-10111.nxml-Table_3-Protein_ID
Genes (12): CAMK2B PDPK1 PRKCA VAV1 PCSK9 BAD MMP3 STAT3 GRK2 CAMK2A CAMK2D LYN
